Gene lists read by software from the paper's tables and supplementary files (Rummagene). Names were converted to human gene symbols, whatever the organism studied; row order is not kept.

Genes (44): IL4R, ICAM1, IL3, HLA-DRA, ACE, CHRM3, ALOX5, IL13RA2, HAVCR2, AICDA, GSTT1, BDNF, C14orf180, CXCL12, GSTCD, HLA-DRB5, HLA-DRB1, IL1B, CCR1, IL1A, IL17RB, KCNIP4, CD69, CYSLTR1, CSF2, CDK2, IL33, MBL2, HLA-DQA1, ACAA1, LTA, CCL3L1, IL9, CXCL8, GPX3, CCL2, CTNNA3, HAVCR1, IRF1, DIAPH3, ADAM8, DPP10, CCL11, EGFR
Column: aair-7-265-s001.pdf-0-Unnamed_0
Caption: genes were observed to be biased in male and female genomes in several populations (**Supplementary Table 1**)

Genes (46): CCL2, ACE, AICDA, IL9, CD69, C14orf180, ACAA1, DIAPH3, ADAM8, IRF1, CTNNA3, CCR1, GPX3, CSF2, CCL3L1, DPP10, IL13RA2, CXCL8, CHRM3, HLA-DRA, CDK2, ALOX5, CYSLTR1, IL33, IL17RB, EGFR, HAVCR1, GSTT1, ICAM1, CCL11, MUC5B, HAVCR2, IL4R, HLA-DRB1, IL1B, CXCL12, MUC2, KCNIP4, MBL2, IL3, GSTCD, HLA-DQA1, BDNF, LTA, IL1A, HLA-DRB5
Column: aair-7-265-s002.pdf-0-Gene
Caption: and eotaxin. These genes in these pathways, if altered, may result in asthma development. **Supplementary Table 2**

Paper: PMC4397367
